Gene lists read by software from the paper's tables and supplementary files (Rummagene). Names were converted to human gene symbols, whatever the organism studied; row order is not kept.

Genes (7): GAPDH GIMAP4 HDC IL10 OSM THBS1 USP36
Column: Table_2.XLSX-Table_S2-Table_S2_The_The_primers_of_6_candidate_genes_and_GAPDH_used_in_RT-qPCR

Genes (15): CEMIP2 CLEC1B CXCR3 CXCR5 EAF2 GIMAP4 GNG11 HDC IL10 OSM PVALB SH3BGRL2 TFPI THBS1 USP36
Column: Table_3.XLSX-Table_S3-Table_S3_The_overlapped_DEGs_between_our_internal_cohort_and_external_GSE48556_cohort; Table_3.XLSX-Table_S3-Unnamed_3

Genes (6): GIMAP4 HDC IL10 OSM THBS1 USP36
Column: Table_4.XLSX-Table_S4-Table_S4_The_relative_expression_levels_of_6_candidate_genes_between_OA_and_control_by_RT-qPCR

Paper: PMC12568575
